Paper: PMC7588667
Gene lists read by software from the paper's tables and supplementary files (Rummagene). Names were converted to human gene symbols, whatever the organism studied; row order is not kept.

Column: ebc-64-ebc20200002.nxml--Gene
Caption: defective DNA repair – is one of the hallmarks of ALS (Figure 2 and **Table 1**)  DDR associated mutations in ALSTDP-43FUS/TLSHNRNPHNRNPA1HNRNPA2/B1SARM1PFN1UBQLN2CCNFERBB4SIGMAR1GLE1SOD1DAOKIAA1563/ALS2C9ORF72SETXATXN2VCPNEK1C21ORF2MATR3SQSTM1 /p62TBK1ELP3TIA1
Genes (19): ATXN2, CCNF, DAO, ELP3, ERBB4, GLE1, HNRNPA1, MATR3, NEK1, PFN1, SARM1, SETX, SIGMAR1, SOD1, TARDBP, TBK1, TIA1, UBQLN2, VCP
